Gene lists read by software from the paper's tables and supplementary files (Rummagene). Names were converted to human gene symbols, whatever the organism studied; row order is not kept.

Genes (42): ALK, APC, ATR, BRCA2, CDH1, CHD1, CHD4, CSNK2B, CUL4A, DDX3X, GLI2, KDM6A, KMT2C, KRAS, MLH1, MRE11, MSH2, NF1, NF2, NOTCH1, NOTCH2, NRAS, PALB2, PARP1, PIK3CA, PMS2, PRKDC, PTEN, RAD21, RAD50, RAD51, RB1, RET, RUNX1, SDHA, SDHB, SIRT6, SMARCA4, SMO, SUFU, TERT, VHL
Column: cancers-12-00653.nxml--Pathway
Caption: within a selected panel of 51 genes, we identified 46 somatic mutations (Figure 4a, **Table 4**)  Clinical parameters, relevant clinical findings, driver mutation, associated somatic mutations, potential genetic predisposition, and mutation frequency in six of ten SHH MBs with WES studies among seventeen SHH MBs in a cohort series of 52 childhood MBs in TaiwanTP53MSH6PTENPTCH1TERT *SUFU

Genes (9): ATM, BRCA1, CTNNB1, KMT2D, MAPK8, MSH6, NBN, PTCH1, TP53
Column: cancers-12-00653.nxml--Gene

Paper: PMC7139704
